Paper: PMC4652999
Gene lists read by software from the paper's tables and supplementary files (Rummagene). Names were converted to human gene symbols, whatever the organism studied; row order is not kept.

Column: oncotarget-06-20215.nxml--Gene_Symbol
Caption: were selected from those genes with at least twenty fold significantly differential expression (Table **2**)  Candidate genes for qPCR validationDifferential expression of selected candidate genes as detected with whole-genome microarrays. Genes in the upper section were up-regulated whereas genes in the bottom section were down-regulated in MLS tumor samples compared to fat tissue as controlPRAMESOX11CTAG2MAGEA4SSX4BTOP2ASOCS3CDKN2BIL6TUSC5CIDEA
Genes (11): CDKN2B, CIDEA, CTAG2, IL6, MAGEA4, PRAME, SOCS3, SOX11, SSX4B, TOP2A, TRARG1
